Paper: PMC3809085
Source: Rummagene, which extracts columns of genes from supplementary tables. Genes are given as human symbols even where the study used another organism, and not in the table's order.

Column: v1.xml-Table_2-Gene
Genes (15): CDH13, PAX1, RASSF1, TERT, CCNA2, TFPI2, CDH1, CADM1, MGMT, TIMP3, TWIST1, FHIT, RARB, MAL, DAPK1
